Paper: PMC5461031
Source: Rummagene, which extracts columns of genes from supplementary tables. Genes are given as human symbols even where the study used another organism, and not in the table's order.

Column: JCB_201701165_TableS1.xlsx-Feuil1-Hit_list_of_the_proteomic_experiments
Caption: Table S1 (Excel file)
Genes (1442): CNP RPL17 HSPE1 KPNA1 ISY1 YRDC EMG1 DSTN ERC1 RFC5 RPS10 USP9X NCAPD2 CAPRIN1 NIP7 MRPS17 HSPBP1 UFD1 EIF3E PSMB1 OLA1 RPL30 PPP1CC PHGDH KIF5B LYAR TUBB8 PSMA5 KTN1 CDK1 STIM1 CTTN HYOU1 KARS1 GFPT1 ZGPAT TRAPPC3 RRM1 SSBP1 MED1 BAIAP2L1 CLASP2 DCTN1 HDAC10 ANKRD36C MRPL11 SLC4A1AP CAPZA2 LUC7L RPL27 CAPZA1 CTNNA1 NOP2 RPS15A SNRPD2 RFC2 POLR2B ATP1A1 OXA1L TRIM25 DNAJA4 DDOST INPPL1 PA2G4 CARM1 KRT13 SF3B6 PRMT5 AP1B1 SLC25A4 PFDN2 HDHD5 ISOC1 SEC24C NUBP1 FBXO3 PABPC4 MBD3 PLIN3 PGAM5 KRT33A FAU CAVIN1 ANP32A PRPF38A RSU1 LDHA IAH1 ACLY TUBB2A AHCYL2 SMARCE1 CBR1 SCO1 RBM26 CAST KRT78 STUB1 RPL35A ARMCX3 PEBP1 MDC1 METAP2 EXOSC3 GSN PSMC1 PHB2 HSP90AA1 NF1 MRPL39 RBM8A ARCN1 KLHDC10 LRRC59 TSLIG3B RAD21 MRPS23 TRIP6 EXOSC10 AP1G1 SLC25A5 SRRM1 FLYWCH2 FEN1 EXOSC4 CDC42 PAICS SYNCRIP PSME3 SHMT2 HDLBP UPF1 EEF2 PAF1 ATP5PO DIAPH3 TUFM ACTA1 GRWD1 ARRB1 IQGAP1 NPM3 EIF5B SLIRP HLTF ALDOA MTHFD1L U2AF2 AFG3L2 ZC3H4 EIF2A KRT6C GTF2F2 SLC7A5 VCP ABCF1 CCT8 HNRNPM ACTR5 RPL31 PFKM HNRNPH2 ACP1 SIAH1 POLR3A EMC4 JMJD6 GLG1 CSNK2A2 XRCC6 SMC1A ACYP2 RPS18 SNRPE KRT34 MRPS9 MAT2A PRDX6 RPN1 MCMBP UBA1 NUCLEOLIN UBE2H DHX15 EWSR1 ANKZF1 CCT6A PDAP1 MRPS21 RNPEP HNRNPK DHX8 DDX23 EXOSC7 KRT8 DRG1 GTPBP4 FNBP4 PSMA4 NELFE XRCC5 DNAJC19 LDHB ARHGEF2 KRT79 RPL13A SNRNP200 KRT7 STRAP PFKP PALLD PPIA LPCAT1 TSC2 RPL32 WASF2 MARCKS HMGA1 CTPS2 NDUFS2 PNN TPI1 HNRNPF HCFC1 FLNB NOPCHAP1 POLR2H PTBP1 PRKAG1 RTF2 SRGAP2 ACTN1 DDB1 UBE2M RPS24 IBA57 ATAD3A PGAM2 MRPS25 MCM7 S100A9 MAP7 RPL27A MRPL22 CTSZ SRPRB MTAP PPP1CA RPS16 KRT5 ACADVL NIPSNAP1 S100A10 UBE2N MYH9 KIF11 RSRC1 HNRNPH1 KRT14 RPAP3 PRDX1 KPNA6 SLK KIF4A HADHA CCDC51 RAB14 SNRPG SEC13 SUB1 DARS1 SERBP1 PSMB5 CUL4A XPO5 EIF5A COPB2 UGGT1 ELP1 SMAP1 EZR EIF3L RBM14 POLD1 ZNF207 BUB3 AP3D1 GIT1 DNTTIP2 SIRT5 PSMD3 ACTB LANCL2 GOLIM4 NPLOC4 RBMX PSMB6 G3BP1 MRM3 SRSF7 NAA15 FSCN1 WARS2 MIF HBS1L PIH1D1 AP3S1 HNRNPC NONO CPS1 MSI2 MRPL49 EEF1A1 BTF3L4 PSMB2 PRPF31 ARMC7 DNAJC2 DKC1 SCAF11 GSPT2 GGCT ACACA STAT3 SLC3A2 LGALS7 PSMD13 DNAJA1 PFN1 ELAVL1 IGLL5 RPS12 PUS7 EIF4G1 NSUN2 RPS21 RTF1 RIF1 CHMP1A SLC25A1 CD2BP2 CHD4 XPOT SERPINB1 MTDH DYNC1H1 ABCF2 ACTN4 RANBP2 CLPX POLR3B H1-5 NDUFS8 CDC5L THOP1 SEC16A EIF3M PSMA3 ARHGAP35 ACBD3 LMNA NFIC SMC2 PRDX4 RPL5 POP1 GTF2F1 PUF60 LRRC40 RPL28 AARS1 CAVIN3 MAGOHB CCT4 PARP1 EEF1G SRPK2 PPA1 NOLC1 PDCD4 RPLP1 RPL36 PGLS PAXBP1 RPL7A TAGLN2 FRG1 PPP6R1 HNRNPR RPL15 CMSS1 KRT10 SSRP1 RPL19 PRDX3 PPP1CB SSR1 TFB2M LSG1 NCLN USO1 MCM4 TXNL1 TUBB6 SET HSPA8 TNRC6B SLC30A1 TRIR TCOF1 SLC25A3 MRRF DSP STARD7 BAG2 UBXN1 CEBPZ PRPS1 PQBP1 TARS1 COASY RPS19 RPL26 RPS3A CLIC1 UXT IPO11 TSN NAP1L1 ANXA2 PFAS HEXIM1 MAP7D1 GAGE2D ANP32B HSPA5 PRRC2A MAN1B1 TJP1 FKBP3 DSG1 PACSIN3 TBC1D7 SRSF5 NOP16 OPA1 XPO1 STIP1 TARBP1 SF3B4 MIA2 MRPL47 EIF3G NUMA1 ILF3 DNAJC7 FHOD1 PDS5A MYOF RPL23 YWHAZ POLR2J MTCL1 SNRPF IPO7 UBE2L3 RPSA TSR1 C1QBP GID8 RPL18A PPWD1 CTPS1 ANP32E ARF4 CYFIP1 HNRNPUL1 NEDD4L PRPF40A CCT5 PSMA7 RDX UQCRC2 RFC1 MRPS14 UBA6 FLNA NIPBL FBXO22 RPAP2 FUS MEMO1 SNRPN SNRNP40 HSPB1 BZW1 CTNNBL1 THOC2 USP8 CCAR2 POLDIP2 PPIL1 EIF3A RAB5C OGT RPL24 PRPSAP1 MRTO4 AP2M1 ATP5F1B PYM1 HDAC2 NKAP ELOC DAP3 RPLP2 TXNRD1 RPL7 GATAD2A HDAC6 TXLNG ARPC4 PTPN23 EMC3 HNRNPA0 H2BC26 CKB CHTF18 ANXA5 SON ENAH GLOD4 PSMA1 TFG KRR1 SNU13 FKBP1A MRPL54 NEK9 NUDT21 SMARCA5 MRPS27 IRS2 POLA1 PLRG1 SNRNP70 CCT3 NDUFA5 CLTC TSSC4 OSBPL8 RIOK2 ITGB1 SPR RTCB PCYT1A STAG2 YWHAB ALDH18A1 MAP1S DHX30 PLEC ZC3HAV1L NFKB2 NARS1 CDK2 RPS20 ARHGEF7 RABGGTB PSME1 HSP90AB1 PRPF8 SNW1 EIF2S1 LARS1 TXNL4A TRIP10 ACTL8 IMMT EIF3K GPI DUSP23 DNAJC10 SNRPA RPS15 RIOK1 RUVBL1 RPS26 MGST3 TPM4 UCK2 TUBB BAG5 NME1 LGALS3 HSP90B1 DDX21 PKP3 CSRP2 SEC31A DIDO1 ERP44 RPL35 YY1 NACA POLR2D MAP4 PCBP1 PTCD3 RAB1B NAV1 PPIH SRPRA COPE SHC1 CTSV EIF2S2 OGFR GDA HSDL2 PTRH2 U2AF1 PCMT1 BOLA2 PSMC2 BRIX1 LYPLA2 CARMIL1 EBNA1BP2 CPT1A CANX ELP3 SMC4 RPS4X IMPDH2 SEC24A FBL TCERG1 COXFA4 EIF2S3B ABHD14B EIF3J PDIA3 MRPS28 ATP2A2 GPD2 UBE2D3 PSMC3 EMC2 DNMT1 TKT SMU1 MMGT1 SMARCC1 APEX1 GOLGA4 CAPZB TRIM28 HDGF PTER SF3B1 MYL12A PARVA EFHD2 SYNE2 ARL1 TTC27 NCAPG NME2 ERCC5 ASS1 MRPL28 BCAS2 HSD17B4 NAP1L4 ZNF609 EIF3C H1-2 RDH13 TSLIG3A SH3GL1 CCDC137 DCTPP1 DDX20 PDCD2L ATP5PB HYPK PIP4K2C TRMT1 CKAP4 RBM3 RECQL TFRC CMBL PFKL RPS6 ECD ARRB2 TSC1 INTS7 SLC25A10 EIF4G2 PNPT1 FHL2 ISOC2 RRP12 SLC25A6 CSNK2A1 HSPA1A KRT2 POLR3E VDAC2 CARS1 EFTUD2 MORF4L2 PRPF4 EIF5A2 AFG2A ARHGEF1 DYNC1I2 LTV1 SF3B3 BYSL PSIP1 RBM39 HACD3 UPF3B KRT6A CLASP1 DIAPH1 YBX1 MTREX ELAC2 DDX39B PRDX2 PDCD6IP TRMT10C DNAJC15 RPS17 SLC25A11 SND1 ZC3H15 MT-CO2 SKP1 HSD17B10 HNRNPA3 DPM1 CRIP2 AFG2B ZNHIT2 AP2A2 EIF2B4 HSPA6 GNL2 YARS2 CHP1 TXN MRPL41 TUBA1A YWHAG FN3KRP EPB41L2 LRRC8D PCBP2 DPCD MRPS10 SEC22B BRI3BP CDC73 SBNO1 CHLSN DUT SSB EXOSC2 SDHB PLPBP ECI2 USP39 CKAP5 MYO1E PSME2 ARL6IP4 CFAP20 SF3A1 CAD WDR5 CSE1L IK XAB2 CDV3 HNRNPH3 EPPK1 EEF1B2 SRP72 CFL1 SNX1 PSMD9 DDX46 SRSF3 TACC2 PRIM2 TBC1D4 LSM2 FXR1 DDX5 HELLS PLOD3 GRN PAM16 PTDSS1 MRPS31 EMC1 SFN MRPS34 GMPS G6PD PCNA TPR EEF1E1 KHSRP U2SURP SPAG5 MRPS7 AIMP2 PPIL3 GLUD1 HSPA14 ANXA1 U2AF1L4 RAPH1 LUC7L2 KIF21A GTF2B HP1BP3 GAR1 TUBA1B HNRNPA1 POLR2E GCN1 PRPF19 AMPD2 EIF4E PLCB3 MOCS2 HAX1 LSM1 EEF1D SRRM2 CTH USP5 SDCBP SLC25A13 PRDX5 PKN2 PELP1 FOXK1 PATL1 SLC16A3 AGL CNOT11 ARPC3 AHCY H3-3B URI1 DECR2 TK1 SMARCAD1 PRKAA1 DDX55 ROCK2 TXLNA TRIP13 LEO1 RPL6 RPS5 DCD RPS27 RAN DDX17 RPS8 DNAJA2 CNBP PSMD1 TRMT112 GTF2I NOP58 CRNKL1 MSH2 GANAB SRP14 EAPP RPS23 ARF1 CEP170 CCDC86 SERPINH1 SNRPB2 DNAJC17 AKAP13 RBM19 DHX36 WNT11 PRP4K MCCC2 HSPA4 TIMM23 RNF40 TPM3 RPS9 ABCD3 MRPS35 PGP XPNPEP3 TXNDC17 SRP9 UNC45A RPL21 AAMDC CACYBP EIF4B FASTKD4 P4HB LETM1 RPS7 EIF2AK2 PBK GTPBP10 RRP1B RAB18 COPG1 RACK1 ZC3H18 LPP CHD1 TFIP11 CARS2 RPL10A DECR1 RAVER1 RALB GPATCH8 LONP1 PARK7 PKP1 HNRNPAB KRT16 MRE11 RPS25 MATR3 RPL10 GCLM GTF2E1 LARP1 RPL8 NOP56 GSPT1 MRPS2 SUPT16H CKMT1A TOMM22 SLC1A3 SFPQ SF3B5 GEMIN4 DDX6 FARSB PABPC1 COPA SLC4A7 KPNA2 AP2A1 EIF3B KRT85 PRSS21 EIF3D PPP2R2A HADHB EGFR SMCHD1 HAGH PSMC4 TOP2A ZNF638 NMT1 SDF2L1 CPSF6 MRPL46 CDK9 ILF2 GIGYF2 IPO5 DLAT PNO1 NUBP2 RPS28 LANCL1 HSPA9 PFN2 TRIM47 NCAPH RNF20 ECH1 DARS2 FAF2 BUD31 HSPD1 SPINK5 LDLR RSL1D1 CBX3 UBAP2L PRSS56 RRBP1 ISG20 YTHDF3 POLR1C PPIE SF3B2 SUPT6H DDX3X EXOC2 TIGAR EDF1 POLR2A UFL1 PAPSS2 NDUFA8 COLGALT1 KRT19 MPLKIP RPLP0 SMNDC1 ZC3HAV1 YBX3 SEC23A SMC3 HSPH1 SRRT PPIB LRRFIP1 DIMT1 PLOD1 PRRC2C LSM8 KPNA4 SNRPA1 KRI1 MAPK1 CHAMP1 PPP2CA MRPS33 FAM50A POLR2I GRB2 KRT1 MYBBP1A MAT2B SF3A2 RTRAF CNN2 GAPDH EIF3F TUBB2B LRRC47 AHNAK SPATS2 FASN ENO1 ILK PPP2R5D EXOSC6 RCN1 NTPCR JUP YARS1 HNRNPD WBP11 MSH6 TUBG1 PKM DEK SEC23B RPL13 PPIL2 BAG3 DDX59 AP2B1 KRT18 DNAJC9 RPL12 CNOT12 RARS1 ANKHD1 CHCHD3 CSNK1A1 ACOT9 POLR2G RPS2 NEMF G3BP2 DDX54 YWHAE EIF4E2 DNPEP GPATCH4 MYH10 MTCH2 HCCS TUBA1C CDK13 NBR1 MDH1 VDAC3 AAR2 HECTD1 NIPSNAP2 DDX41 PHB1 CDA RPL3 SRPK1 DNAJA3 SLX9 GPN3 GNB1L CCDC47 RPL11 H2AZ2 LGALS1 NAXE CSNK2B CAND1 POLR2C DNAJB1 ATP6V1A ACTG1 PPFIBP1 COX4I1 SLC25A22 HIGD1A PNISR PC UTP14A NELFB KIF1C FLG2 SRP19 MYL6 GNL3 C8orf82 ZNF593 RPL22L1 RPS11 NOP10 RPL18 SCAF8 H1-10 NCBP1 MRPS22 RPS14 ASNSD1 RPP40 ADSL AURKA RUVBL2 DHX38 VARS1 NDUFA13 HDHD3 PLS3 SDHA H2AC20 DHCR24 KRT31 LGALS3BP ALYREF RPS27A DAZAP1 CALM1 TRMT1L ZNF622 PDIA6 UBR4 KIF2A SLC16A1 EMD RPL22 PTPN11 NDUFA9 UBR5 NAMPT TSNAX VWA8 AIMP1 PYCR1 TLN1 MTPN LRRC15 GART PELO HNRNPA2B1 KRT6B KCTD6 NADK2 SART3 SNRPD1 BASP1 PFDN6 ZRANB2 ADA USP24 RBBP7 EIF4A1 GPN1 NIFK IDH3B RPS13 RPL14 SSR4 EML4 MCTS1 FARSA LASP1 PGK1 HPRT1 SRSF2 TXNDC5 HUWE1 HNRNPU RBM4 MCM3 CTR9 HDGFL2 HK2 VCPIP1 MACF1 HSPA4L EIF4A3 MORF4L1 CRKL CBS SPTAN1 ATP5F1C SRSF6 EIF2S3 PPM1G YWHAQ TXNDC12 PRPF3 GSTM3 LARP4 LUC7L3 TPP2 TIMM44 GLRX3 IARS1 GTF2E2 GOLGB1 MCM6 DDRGK1 NHP2 CAPNS1 MRPS26 RFC3 NUP155 MRPS16 SF3A3 NUDC AHNAK2 HTATSF1 NCDN PRKDC IGF2BP1 MOGS EIF1AX CLUH PPP6R3 RPS29 KRT15 RPL23A MTHFD1 GMDS ABCF3 PRPSAP2 PRPF6 DHX9 AK2 KRT17 CSTB MRPL14 AIFM1 PSMD2 HSF1 RANGAP1 USP10 ADI1 PTPMT1 METTL2B PRPS2 SERPINB6 FNBP1L CSDE1 KRT75 RPL38 EXOSC9 RAB11A KPNB1 SMARCC2 TOE1 H4C1 AP3B1 MRPL23 TOP2B MRPS5 LYSMD2 MFAP1 CC2D1A DYNLL1 PRMT1 RPL37A RPL4 ASPH SART1 SMARCA4 TCP1 PWP1 LONP2 NPM1 GNL1 RAD50 FXR2 THRAP3 DDX47 VAPA CNOT1 VDAC1 AP3M1 CNOT9 PDCD6 SLC7A6OS UPP1 SPTBN1 WNK1 PTGES3 ATP5MF-PTCD1 CTNND1 AP1M1 MRPL12 HNRNPDL CIRBP POLR1A TIMM50 DIS3 PEF1 NOB1 ELOB CAPN2 H2BC13 C9orf78 ATP5F1A MLKL NOSIP MSN LSM4 CCT7 UBE2O CCDC124 FLII USP7 IWS1 AQR NDUFS3 HNRNPL RCC2 DDX18 SPC25 GRSF1 DNAAF10 NCKAP1 ETF1 DNAJB4 VIM KRT9 GSR EPRS1 NAF1 H2AC14 SIN3A CWF19L1 LRPPRC RPN2 PPP2R1A EIF3H DDX24 PSPC1 PHF5A INTS3 TUBB4B RBM22 OTUD6B DNAJB12 CCT2 PDRG1 GEMIN5 ORC4 EIF6 DPY30 MDH2 IGF2BP3 EIF3I SRP68 CTSD SF1 CYC1 GOLGA2 SNRPD3 RANBP9 VPS35 RPL9 TMEM33 BIRC6 RNF213 DDX1 ATP5PD SRSF1 MCM2 TUBA4A MRPS18B FAM91A1 TCAF1 NRDC MCM5 BTF3 BAG6 RFC4 NME1-NME2 YWHAH ACTBL2 SKIC8 TOP1 FTSJ3 RPS3
